Gene lists read by software from the paper's tables and supplementary files (Rummagene). Names were converted to human gene symbols, whatever the organism studied; row order is not kept.

Genes (5): PRAME CP ENO3 SLC6A1 HP
Column: 11356_2020_Article_8843.nxml--Unnamed_0; 11356_2020_8843_MOESM1_ESM.docx-3-Mortality; 11356_2020_8843_MOESM1_ESM.docx-5-Mortality
Caption: As shown in Table **3**  Model evaluation of five alternative forecasting modelsMortalityMAEMSEMAPETHEILBPVPCPMorbidity

Paper: PMC7293676
